Paper: PMC11949094
Gene lists read by software from the paper's tables and supplementary files (Rummagene). Names were converted to human gene symbols, whatever the organism studied; row order is not kept.

Column: GCC-64-e70045-s001.xlsx-Supplementary_Table_4-Unnamed_15
Genes (57): ELN, LARP4B, PRKD1, MUC16, MAPK1, PDE4DIP, TNC, CASP3, ERC1, FAT3, ARID1A, CCNC, FAT1, EML4, NCOR2, EXT1, SOX2, ARHGAP35, ASPSCR1, CTNNA2, AKT3, MET, AFF3, CSMD3, TRRAP, KRAS, FAM135B, KLF4, TCF7L2, LRIG3, TCF12, S100A7, BRIP1, U2AF1, ERBB4, LMO2, PBX1, CCND1, SIX2, FGFR3, ERG, PTPRT, MGMT, FAT4, MTOR, CARD11, ZNF479, ROBO2, MAP2K4, CDH17, PRDM16, RAP1GDS1, CDH10, PAX8, EXT2, GPC5, EPHA7
